Paper: PMC10258561 (part 2 of 4)
Source: Rummagene, which extracts columns of genes from supplementary tables. Genes are given as human symbols even where the study used another organism, and not in the table's order.

Column: MSB-19-e11627-s012.xlsx-eGRN-gene_ENSEMBL
Caption: same parameters as described above and obtained additional eGRNs for primary CD4+ T‐cells (Dataset **EV5**)  Dataset EV5  Click here for additional data file
Genes (2258): A3GALT2 AANAT ABAT ABCA10 ABCA5 ABCB1 ABCC1 ABCC11 ABCC2 ABCC8 ABCD1 ABCD4 ABCG2 ABHD13 ABHD17A ABHD17B ABHD18 ABHD4 ABHD8 ABI2 ABL1 ABTB1 ABTB3 ACACB ACADS ACBD5 ACP2 ACSL1 ACTR1A ACTR5 ACVR1B ACVR1C ACVR2B ACVRL1 ACY3 ADAMTS13 ADAMTS14 ADAMTS2 ADAMTS7 ADAP1 ADAP2 ADAT3 ADCK5 ADGRA3 ADGRE3 ADGRF1 ADGRG1 ADO ADORA2A ADPRHL1 ADRM1 AGAP3 AGPAT3 AGTPBP1 AGTRAP AHCTF1 AHR AIFM2 AJUBA AKAP13 AKAP5 AKAP7 AKAP8 ALDH16A1 ALDH18A1 ALDH1A2 ALDH9A1 ALG1 ALG6 ALKBH3 ALOX15B ALOX5 ALPK3 ALPL AMDHD2 AMIGO2 AMMECR1L AMOTL1 AMZ1 ANGEL2 ANK1 ANKHD1 ANKK1 ANKRD13B ANKRD13C ANKRD33B ANKRD37 ANKRD49 ANKRD52 ANKRD53 ANKRD9 ANKS6 ANO8 ANP32B ANPEP ANXA2 AP3M2 AP5B1 AP5M1 APBB3 APC2 APLP1 APOA2 APOBEC3A APOBEC3F APOL1 APOL2 APOL3 APPL2 AQP9 ARC ARFGAP2 ARGLU1 ARHGAP21 ARHGAP22 ARHGAP25 ARHGAP29 ARHGAP4 ARHGAP5 ARHGDIA ARHGEF10L ARHGEF11 ARID1B ARID3A ARID5A ARID5B ARL5C ARL9 ARMC9 ARNT ARPC5L ARPIN ARPP21 ARRB2 ARSD ASAP2 ASB6 ASCL3 ASCL5 ASGR1 ASPHD1 ASPHD2 ASRGL1 ASS1 ATF5 ATF7IP ATG101 ATG16L1 ATG2A ATG3 ATG9A ATL1 ATOH8 ATP10A ATP10B ATP6V0A2 ATP7A ATP7B ATP8A1 ATP8B3 ATPAF2 ATXN7L2 ATXN7L3 AUH AUTS2 AVPI1 B3GAT1 B3GNT8 B4GALNT3 B4GALNT4 B4GALT6 BAALC BABAM2 BAG3 BAHD1 BAIAP2 BAIAP2L1 BANP BARD1 BASP1 BBIP1 BBX BCL11A BCL2L14 BCL3 BCL7B BCL9 BCLAF3 BCOR BEAN1 BEGAIN BEND5 BEND6 BEST1 BEX3 BEX4 BHLHE41 BICRA BIRC6 BLOC1S4 BLTP3A BLVRA BMERB1 BMF BMI1 BMPR1A BMPR2 BNIP3 BOLA3 BPTF BRAT1 BRMS1 BROX BRSK1 BTBD19 BTBD7 C10orf88 C11orf16 C17orf107 C19orf81 C1orf116 C2 C20orf203 C22orf42 C2CD2 C2CD2L C2orf68 C3AR1 C3orf22 C3orf52 C4BPB C5AR1 C5AR2 C5orf58 C6orf58 C8orf58 C8orf88 C9orf72 CABP4 CACFD1 CACHD1 CACNB3 CACNB4 CALCOCO2 CALHM6 CAMK1 CAMSAP3 CAMTA2 CAND2 CAPN12 CAPN14 CAPN6 CAPN7 CAPS2 CARD11 CARMIL3 CASP1 CASP3 CASP8 CASZ1 CATSPER1 CAV1 CAV2 CAVIN1 CBLB CBLN3 CBR3 CBX7 CC2D1B CCDC102A CCDC112 CCDC117 CCDC120 CCDC159 CCDC192 CCDC50 CCDC69 CCDC80 CCDC81 CCDC88C CCDC9 CCL28 CCN6 CCND2 CCNT1 CCNY CCPG1 CCR1 CCR7 CCSER1 CCT8 CD109 CD14 CD180 CD247 CD274 CD300LB CD302 CD48 CD59 CD68 CD83 CD86 CD93 CDA CDAN1 CDC25C CDC34 CDC42BPG CDC42EP3 CDC42SE1 CDH2 CDH23 CDH24 CDHR3 CDIPT CDK11A CDK11B CDK19 CDK5R1 CDKL4 CDKN1A CDKN1C CDKN2B CDO1 CDON CDR2L CDRT15 CEACAM3 CEACAM4 CEBPA CELF1 CELF2 CELSR3 CEMIP2 CENATAC CEP126 CEP295NL CEP70 CEPT1 CERS4 CES4A CFAP100 CFAP141 CFAP58 CFAP91 CFAP97 CFB CFD CGN CHAC1 CHCHD2 CHD7 CHD8 CHGB CHIC1 CHN1 CHPF CHRAC1 CHRDL1 CHRFAM7A CHRM4 CHRM5 CHRNB4 CHRNE CHST12 CHST15 CHURC1 CIAO3 CIAPIN1 CIB3 CIBAR1 CILP CIMAP1B CKAP4 CLCF1 CLCN1 CLCN7 CLDN23 CLEC10A CLEC14A CLEC17A CLEC2D CLEC4A CLEC4C CLEC5A CLEC7A CLIP4 CLPTM1 CLTB CMPK2 CMTM2 CMTM3 CNBD2 CNFN CNIH2 CNIH3 CNIH4 CNKSR2 CNKSR3 CNNM4 CNOT12 CNTN1 CNTNAP1 CNTNAP2 COBLL1 COG1 COL4A4 COL6A1 COL8A2 COMMD2 COMMD5 COMTD1 COPZ2 COQ10A CORO6 CPD CPEB3 CPEB4 CPVL CR1 CR2 CRABP2 CRACD CRADD CRB2 CREBZF CREG2 CRIM1 CRIP1 CRISPLD2 CROCC2 CRTC1 CRY1 CRYBG1 CSGALNACT1 CSK CSNK1D CSRP2 CTAG2 CTDSP2 CTF1 CTHRC1 CTRC CTSD CTSF CTSK CTSL CTSZ CUL4B CUX2 CXCL16 CXCL9 CXCR1 CXCR4 CXCR5 CXXC5 CYB561A3 CYB5A CYP1B1 CYP20A1 CYP27B1 CYRIA CYRIB CYSTM1 DACT1 DACT3 DAD1 DAPK3 DAPP1 DBNDD2 DBT DCAF5 DCBLD1 DCBLD2 DCK DCST1 DCTN5 DCXR DDHD1 DDHD2 DDIT4 DDO DDX39A DDX3X DDX43 DDX60 DECR2 DEDD2 DEF8 DEFB1 DEGS1 DENND4C DENND6B DEPDC5 DEPP1 DEXI DGAT1 DGKD DHRS12 DHX34 DIABLO DIPK1A DISC1 DKK3 DLC1 DLEC1 DLEU7 DLG3 DLK2 DMAC2L DMXL2 DNAAF9 DNAH10 DNAH12 DNAH17 DNAJA4 DNAJB2 DNAJB5 DNAJC18 DNAJC28 DNASE1L1 DNASE2 DOC2A DOCK1 DOK3 DOK4 DOLK DOLPP1 DPY19L2 DPY19L4 DPYSL2 DPYSL3 DRAM1 DRC12 DRC8 DROSHA DSC2 DSEL DSG2 DSP DTX3 DTX4 DUOX1 DUOX2 DUSP15 DUSP16 DUSP28 DUSP5 DUSP6 DUSP7 DUSP8 DVL3 DYDC2 DYNLT1 DYNLT4 DYRK2 DYRK3 EAF1 EBF1 ECHDC2 ECHDC3 EDC3 EDN1 EDNRB EDRF1 EEF2K EEF2KMT EEIG1 EFCAB7 EFCAB8 EFEMP2 EFHD2 EFR3A EGF EGFL7 EGLN1 EGLN2 EGLN3 EGR1 EGR2 EHBP1L1 EHD1 EID3 EIF1AD EIF5A2 ELF3 ELL ELL2 ELMO2 ELMOD3 ELOF1 ELP2 EMD EML3 ENAH ENC1 ENDOD1 ENDOU ENPP4 ENPP5 ENTPD1 EOGT EPCAM EPCIP EPGN EPHX1 EPN2 EPS8L1 EPSTI1 ERC2 ERCC3 EREG ERGIC1 ERMARD ERN1 ERO1B ERP29 ERV3-1 ESRRA ESYT1 ETF1 ETNK2 ETS1 ETV2 ETV5 EVA1C EWSR1 EXD2 EXOC3L1 EXOSC4 EXPH5 EXTL3 F12 F13A1 F2RL1 FAIM FAM107B FAM111B FAM131A FAM131B FAM168B FAM171A1 FAM171A2 FAM177B FAM178B FAM184B FAM20C FAM219A FAM221A FAM222B FAM234A FAM241A FAM3C FAM76B FARP1 FARSA FBP1 FBXL12 FBXL15 FBXL18 FBXL19 FBXO21 FBXO25 FBXO27 FBXO31 FBXO32 FBXW7 FCER2 FCMR FFAR2 FFAR3 FGD3 FGF10 FGF18 FGF6 FICD FITM1 FKBP10 FKBP14 FKBP1B FLACC1 FLNB FLYWCH2 FOLR3 FOSL1 FOSL2 FOXF2 FOXJ2 FOXK1 FOXO1 FOXO3 FOXO4 FOXP3 FOXQ1 FPR1 FPR2 FRMD4A FRMPD3 FRY FSCN1 FTH1 FTO FTSJ3 FZD3 G0S2 GAB1 GABARAP GABBR1 GABPA GABPB1 GABRR1 GADD45A GADD45B GALNS GALNT1 GALNT14 GALNT4 GANAB GAREM2 GARIN1A GARRE1 GAS2L1 GATAD2A GBP1 GBP2 GBP3 GBP7 GCAT GCFC2 GCNT2 GCSAM GDI1 GDPD2 GDPD4 GGA1 GHRL GIMAP2 GIMAP5 GIMAP7 GLB1L GLB1L3 GLDC GLP1R GLTPD2 GMEB1 GMEB2 GMIP GMNN GNA12 GNA13 GNAI1 GNG11 GNG2 GNG4 GNPDA1 GORASP1 GP6 GPATCH3 GPHN GPKOW GPM6B GPR12 GPR132 GPR155 GPR171 GPR174 GPR18 GPR27 GPR32 GPR35 GPR84 GPRASP1 GPRIN3 GPS1 GRAMD1A GRAMD1C GRIN2D GRK2 GRK3 GRK5 GRK7 GRPR GRSF1 GSAP GSN GSPT2 GSTM1 GSTM3 GSTO2 GTF2IRD1 GTF3C1 GTPBP1 GTPBP10 GYG2 GYPC H2AC20 H2AC21 H2AJ H2BC21 H3-3B H4C16 HABP4 HAPSTR1 HAUS4 HCAR2 HCAR3 HCFC2 HCK HCRTR1 HDAC4 HDAC5 HDAC7 HDAC9 HDGFL3 HDX HECA HECTD2 HEG1 HENMT1 HERC6 HES4 HEXB HGF HGFAC HGS HHIP HIC1 HIF1A HIVEP1 HIVEP2 HLA-F HM13 HMCES HMGB1 HMGN3 HMHB1 HNRNPLL HOMER2 HORMAD1 HOXA1 HOXA11 HOXA13 HOXA2 HOXA3 HOXB1 HOXB6 HOXB7 HOXB8 HOXB9 HPS3 HPS6 HPX HSD11B1L HSD17B3 HSD3B7 HSF2 HSF5 HSPA1A HSPA1B HSPA1L HSPBAP1 HSPBP1 HUWE1 IDI1 IDNK IER3 IFFO1 IFI30 IFI44 IFI44L IFIH1 IFIT1 IFIT1B IFIT2 IFIT3 IFIT5 IFITM1 IFITM10 IFITM2 IFITM3 IFNG IFNGR2 IGF1R IGF2R IGFLR1 IGLON5 IGSF9B IKZF1 IL12B IL13RA1 IL15RA IL18BP IL18RAP IL1RN IL24 IL2RA IL4I1 IL7R ILKAP INAFM1 INO80C INPP5A INPP5K INSL3 INSR INTS5 INTS7 INTU IP6K1 IQCN IRAG1 IRAK2 IRF2BP2 IRF2BPL IRF4 IRF9 IRX1 IRX3 ISY1 ITGA10 ITGA7 ITGAX ITGB8 ITIH1 ITIH4 ITPK1 ITPKC JADE3 JAK1 JAK3 JHY JMJD6 JMY JOSD2 JPH1 JPH3 JUNB JUND KANTR KAT6A KAT8 KATNAL1 KATNAL2 KATNB1 KATNIP KBTBD4 KBTBD8 KCMF1 KCNA3 KCNA5 KCNAB3 KCNE1 KCNH1 KCNH3 KCNH8 KCNJ1 KCNJ11 KCNJ2 KCNJ5 KCNJ6 KCNJ9 KCNK12 KCNK7 KCNMB1 KCNMB4 KCNN2 KCNQ1 KCNQ3 KCTD11 KCTD13 KCTD18 KCTD19 KCTD2 KCTD7 KDELR2 KDM4B KDM5C KDM6A KDM6B KDM7A KDM8 KIAA0040 KIAA0232 KIAA0513 KIAA0930 KIAA1191 KIAA1586 KIAA1958 KIF13A KIF1C KIF3B KIFC3 KIRREL1 KLF11 KLF13 KLF3 KLF4 KLF9 KLHDC2 KLHL13 KLHL21 KLHL26 KLHL5 KLHL6 KLRB1 KMT2A KMT2D KMT5C KREMEN1 KYNU L3MBTL3 LAMC1 LAMP5 LAP3 LARGE2 LARP6 LASP1NB LBH LCA5 LCAT LCP2 LDB3 LDLRAD3 LEF1 LEMD3 LEPROT LFNG LGALS4 LGALSL LGI4 LGSN LHX2 LIAT1 LILRA2 LILRB1 LILRB3 LILRB4 LIMK2 LMBR1L LMO1 LMTK1 LMTK3 LNX2 LOC730098 LONRF2 LPAR2 LPAR3 LRCH1 LRIG1 LRIT3 LRP1 LRP2BP LRP6 LRRC39 LRRC43 LRRC49 LRRC56 LRRC59 LRRC75A LRRC8C LRRK1 LRTM3 LSG1 LSP1 LTBP1 LTBP4 LY6G6C LY6K LY86 LY9 LYL1 LYNX1 LYPD3 LZTS1 M1AP MADD MAF1 MAGED1 MAGI2 MAIP1 MAMDC2 MAML1 MANBAL MAP1A MAP1LC3A MAP1S MAP2K7 MAP3K1 MAP3K10 MAP3K11 MAP3K13 MAP3K20 MAP3K3 MAP3K5 MAP3K7CL MAP3K9 MAP4K3 MAP4K4 MAP4K5 MAPK13 MAPK7 MAPK8IP1 MAPRE3 MARCKSL1 MARK4 MARVELD2 MAST1 MAST3 MASTL MAU2 MAX MBD6 MCCC1 MCEMP1 MCF2L MCF2L2 MCL1 MCOLN1 MCOLN3 MDFIC ME3 MED11 MED12L MED16 MED17 MED27 MED28 MEF2A MEFV MEGF8 MEGF9 MEI4 MEIS1 MEPCE METRNL MFN2 MFSD2A MFSD2B MFSD8 MGAM MGAT5 MGAT5B MGMT MGRN1 MICAL2 MICAL3 MICU3 MIDEAS MIDN MIEN1 MIER2 MIER3 MIGA1 MIIP MINK1 MKRN1 MKRN3 MLLT11 MLST8 MMD MMP14 MMP19 MMP2 MMP21 MMP25 MNT MOB1B MOB3A MOB3B MOBP MOCS3 MORC2 MOV10 MPEG1 MPND MPPE1 MPV17L2 MREG MRPL28 MRPL34 MRPL41 MRPS24 MSANTD1 MSANTD2 MSI2 MSLN MSR1 MSRB1 MST1R MT1F MTA3 MTARC1 MTCL1 MTERF2 MTFR2 MTHFR MTMR1 MTMR12 MTMR14 MTSS1 MTSS2 MTURN MTUS1 MTUS2 MTX1 MVB12A MX1 MX2 MXD1 MXD3 MXI1 MYADM MYBPC3 MYCN MYD88 MYEF2 MYH11 MYH3 MYO15A MYO3B MYO5A MYPOP MZB1 N4BP1 NAA16 NAA25 NAA38 NAB2 NAMPT NAP1L2 NAP1L4 NAPB NAT14 NAXD NBEA NBN NCF1 NCF2 NCKAP5L NCKIPSD NCOR2 NCS1 NDST2 NDUFA6 NECAB1 NECAB3 NECTIN4 NEDD9 NEFH NEIL1 NEIL2 NEK3 NELFB NEU1 NEURL1 NFATC1 NFATC3 NFE2 NFIA NFIL3 NFKB1 NFKB2 NFKBIA NFKBIB NFKBID NFKBIE NFKBIZ NGRN NHERF2 NHERF4 NIBAN3 NINJ1 NIPSNAP1 NIPSNAP3B NKD2 NLRC5 NLRP6 NME3 NMT2 NOB1 NOD2 NODAL NOL4L NOP2 NOTCH4 NPAS1 NPL NPPA NQO1 NR1D1 NR1H2 NR1H3 NR4A1 NRBP2 NRM NRSN2 NRTN NSG1 NT5DC3 NT5E NTHL1 NTMT1 NUAK2 NUDT12 NUDT8 NUP50 NYNRIN OAS1 OAS2 OAS3 OCEL1 OCIAD2 ODAD1 ODF2L OPLAH OPTN ORAI3 OSBP OSBPL2 OSBPL3 OSGIN1 OTOF OTUD1 OTUD5 OTUD7A OXA1L P2RY14 P2RY6 P3H4 PABPN1L PACSIN1 PADI2 PADI4 PAF1 PAG1 PAIP2 PAIP2B PAK1 PAK3 PALMD PALS2 PANK3 PAOX PAPOLG PAPSS2 PARD6A PARD6B PARD6G PARP12 PARP14 PARP8 PARP9 PATJ PAX5 PCBD1 PCDHGB7 PCSK7 PDCD1LG2 PDE2A PDE4A PDGFC PDLIM1 PDSS1 PDXK PECR PEDS1 PELI1 PELI2 PELI3 PER2 PERP PES1 PEX11B PEX11G PEX13 PEX16 PEX5L PFKFB2 PFKFB3 PFKFB4 PGC PGS1 PHC3 PHF11 PHF2 PHF21A PHKA2 PHLDA2 PHRF1 PHYHIP PI4K2A PI4KB PIAS3 PIAS4 PIGH PIGO PIGR PIK3CA PIM2 PIM3 PINK1 PIP5K1B PITPNA PIWIL2 PKIA PKLR PLAGL2 PLAUR PLCD1 PLCD4 PLCG1 PLD1 PLD2 PLD3 PLEKHA1 PLEKHA4 PLEKHA5 PLEKHA8 PLEKHD1 PLEKHG2 PLEKHM1 PLEKHN1 PLEKHO2 PLOD1 PLPP3 PLXDC2 PLXNB1 PLXNC1 PM20D1 PMPCA PNISR PNKP PNMA1 PNPLA1 PNPLA7 POC1A PODXL2 POLB POLD4 POLE4 POLI POLR3E PON2 POU2AF1 PPARD PPARG PPARGC1A PPARGC1B PPCDC PPEF2 PPM1D PPM1E PPM1M PPP1R13B PPP1R14C PPP1R37 PPP1R3B PPP1R3F PPP1R3G PPP1R9A PPP2R2D PPP2R3A PPP2R5B PPP4R3A PPP6R1 PRCC PRDM1 PRDM11 PRDM6 PRDM8 PRDX2 PRICKLE3 PRKACA PRKCA PRKCE PRKCZ PRKD3 PRKX PROB1 PROM1 PROM2 PRORP PROSER2 PRPH2 PRPS2 PRRT2 PRX PRXL2A PSAP PSCA PSD PSD3 PSMA7 PSMC2 PSMD11 PSMD9 PTGFRN PTK2 PTK6 PTPN13 PTPN14 PTPN6 PTPRF PTPRO PTPRS PTPRU PTTG2 PURA PXDC1 PXDN PYGM QNG1 QPRT R3HDM4 RAB11FIP4 RAB12 RAB15 RAB24 RAB30 RAB33A RAB35 RAB36 RAB37 RAB3B RAB40A RAB40C RAB43 RAB8A RABEP2 RABGEF1 RABL6 RAD23B RAG2 RAI1 RAMAC RAP2B RAPGEF3 RAPGEF4 RAPGEF6 RAPSN RARA RARRES2 RASA4B RASGRP4 RASSF3 RBCK1 RBKS RBL1 RBM38 RBM42 RBM43 RBM44 RBMS1 RBMS3 RBPMS RBSN RCAN2 RCAN3 RCE1 RDH12 RDH13 REC8 RECK REL RELL2 RELT REM2 RENBP RETREG1 REXO1 REXO4 RFK RFX1 RGL1 RGL3 RGP1 RGS10 RGS11 RGS12 RGS13 RGS2 RHBDF2 RHOC RIBC1 RIC8B RICTOR RIGI RILP RILPL2 RIMKLA RIMKLB RIMOC1 RINL RIPK3 RIPOR1 RMC1 RMDN2 RMDN3 RNASEK RNASET2 RNF112 RNF122 RNF125 RNF135 RNF141 RNF152 RNF19B RNF208 RNF215 RNF216 RNF31 RNF40 ROBO4 RP1L1 RPGRIP1 RPS27A RPS6KA2 RPS6KB2 RRAGD RRAS2 RRP1 RSAD2 RSPH1 RSPH9 RTEL1 RTKN RTL8A RTL8C RTN2 RUBCN RUFY3 RUFY4 RUNDC3B RUNX1 RUSC2 RWDD2A RXRA RYBP RYK S100A10 S100A11 SACK1H SAMD9L SAMHD1 SAP30BP SAR1A SAR1B SAT2 SATB1 SAXO5 SBF1 SBK1 SBNO2 SBSPON SCHIP1 SCMH1 SCN8A SCN9A SCUBE1 SCUBE2 SCYL1 SDHB SEC14L5 SECTM1 SELENOM SELENOP SELENOS SELL SEMA3F SEMA4B SEMA6B SEMA6C SEMA7A SENP7 SEPTIN3 SEPTIN6 SERINC2 SERINC5 SERPINA1 SERPINB9 SERPING1 SERPINH1 SERTM2 SESN1 SESN3 SETBP1 SEZ6L2 SF3A1 SFMBT1 SFMBT2 SFN SFR1 SGK1 SGPP2 SGSH SGTA SGTB SH2B2 SH3BGRL2 SH3BP4 SH3BP5 SH3GL1 SH3PXD2A SHANK1 SHANK3 SHC1 SHISA2 SHISA4 SHISAL2A SHKBP1 SHROOM3 SIDT1 SIDT2 SIGIRR SIGLEC10 SIGLEC11 SIGLEC14 SIGLEC6 SIGLEC7 SIGLEC8 SIK1 SIK3 SIRPA SIRT2 SIRT6 SIRT7 SKIDA1 SKOR1 SLAMF1 SLAMF7 SLC10A1 SLC10A6 SLC12A3 SLC12A4 SLC12A9 SLC14A1 SLC15A4 SLC16A3 SLC16A5 SLC16A9 SLC19A2 SLC1A3 SLC22A1 SLC22A31 SLC23A1 SLC24A1 SLC24A3 SLC25A25 SLC25A32 SLC25A33 SLC25A34 SLC25A4 SLC26A6 SLC2A3 SLC2A6 SLC35D2 SLC35E1 SLC35F6 SLC35G1 SLC37A1 SLC37A3 SLC38A2 SLC39A13 SLC3A1 SLC41A1 SLC43A2 SLC45A4 SLC46A1 SLC49A3 SLC49A4 SLC4A4 SLC4A5 SLC51A SLC61A1 SLC7A2 SLC7A5 SLC7A6OS SLC7A7 SLC7A9 SLC9A1 SLC9B1 SLC9C1 SLCO5A1 SMAD4 SMAGP SMARCC2 SMARCD1 SMARCD3 SMIM14 SMIM18 SMIM47 SMO SMOC1 SMURF2 SNAPC2 SNCAIP SNRPN SNTB2 SNURF SNX10 SNX15 SNX21 SNX24 SNX25 SNX27 SOAT1 SOCS2 SOCS5 SORCS2 SORD SORL1 SOX12 SOX15 SOX4 SPAG16 SPAG4 SPATA13 SPATA2 SPATA21 SPATA24 SPATA2L SPDYE1 SPHK1 SPHK2 SPI1 SPICE1 SPIN2B SPIN3 SPINK4 SPMIP1 SPMIP4 SPON2 SPOUT1 SPPL3 SPRED1 SPRY1 SQSTM1 SRA1 SREBF1 SRP68 SRPX2 SSH2 SSNA1 ST18 ST3GAL1 ST3GAL5 ST6GALNAC1 ST6GALNAC2 ST8SIA5 STAB1 STAMBP STARD8 STAT1 STAT4 STAT5A STAT5B STK31 STKLD1 STX10 STX11 STX18 STX1A STX4 STX5 STX6 STXBP2 SUFU SUGP1 SUGT1 SULT1A1 SULT4A1 SUN1 SURF4 SWT1 SYCE1L SYCP2L SYNE1 SYNE3 SYNGR3 SYNJ1 SYNJ2 SYP SYS1 SYT15 SYT3 SYT4 SYTL2 SZRD1 TACR2 TADA2B TAF13 TAF5L TAGAP TAGLN TAMALIN TANC1 TAPT1 TAS1R1 TAS1R3 TAS2R10 TASL TATDN2 TBATA TBC1D30 TBC1D8B TBC1D9B TBK1 TBL1X TBL3 TCAF2 TCEAL4 TCEAL8 TCEAL9 TCF4 TCF7L2 TCIRG1 TCN2 TCOF1 TCP10L TCP11L2 TDRKH TEDC1 TEKT1 TEKT2 TENT5B TEPSIN TESK1 TEX12 TEX29 TFEB TFIP11 TGFA TGFBR2 TGIF1 TGM3 TGM4 THAP10 THEM4 THEMIS2 THNSL2 THOC6 THSD1 THSD7A TIE1 TIFA TIGAR TIMM44 TINAGL1 TJAP1 TJP2 TK2 TKTL1 TLDC2 TLE3 TLNRD1 TLR7 TM6SF1 TMC4 TMCC3 TMCO6 TMEM101 TMEM102 TMEM117 TMEM131L TMEM134 TMEM140 TMEM164 TMEM170B TMEM187 TMEM198 TMEM201 TMEM212 TMEM220 TMEM238 TMEM238L TMEM263 TMEM268 TMEM63B TMEM88 TMEM91 TMEM98 TMIGD3 TMPRSS3 TMSB15B TMSB4X TMT1B TNFAIP3 TNFRSF12A TNFRSF13C TNFRSF14 TNFRSF19 TNFRSF21 TNFSF10 TNFSF12 TNIP2 TNNI2 TNS1 TOM1L2 TOMM70 TOR4A TOX2 TOX4 TP53BP1 TP53I11 TP53I3 TP53INP1 TP53TG5 TPBG TPD52L2 TPGS1 TPM2 TPM4 TPO TPP2 TPRN TPST1 TRABD2A TRAF7 TRAK2 TRAPPC14 TRIB1 TRIB2 TRIM11 TRIM22 TRIM23 TRIM3 TRIM32 TRIM45 TRIM6 TRIM62 TRIOBP TRIP6 TRMT11 TRNP1 TRPM4 TRPV4 TSC22D1 TSEN34 TSHR TSKS TSLIG3C TSPAN12 TSPAN15 TSPAN17 TSPAN7 TSPOAP1 TSR3 TSSK4 TSSK6 TTC12 TTC21A TTC32 TTC39C TTLL6 TTLL9 TTYH3 TUBA1A TUBA3E TUBB2B TUFT1 TULP2 TULP4 TUSC1 TUT7 TXNRD3 TYMP U2AF1L4 UBALD1 UBASH3A UBE2D2 UBE2E2 UBE2J1 UBE2L6 UBFD1 UBN1 UBP1 UBTD1 UBTF UBXN11 UBXN2A UCP3 UGCG UIMC1 ULBP2 ULBP3 UMODL1 UNC119 UNC5A UNC5CL UNK UPF1 UPK3A UPP1 UQCRC1 URI1 UROC1 USB1 USP20 USP3 USP32 USP42 USP50 USP6NL USPL1 UTP25 VAMP5 VANGL1 VARS2 VASH2 VAV2 VCP VDR VEGFA VPREB1 VPS13A VPS18 VPS9D1 VSIG1 VSIR VSTM5 VTN VWCE VWDE WAPL WARS1 WBP11 WDR11 WDR18 WDR26 WDR41 WDR45 WDR47 WDR59 WDR64 WDR81 WDR97 WHRN WIPF2 WNT4 WNT5A WWC3 WWP2 WWTR1 XG XIRP1 XKR7 XPNPEP3 YEATS2 YIPF3 YIPF4 YJU2 YKT6 YOD1 ZACN ZBED8 ZBP1 ZBTB10 ZBTB11 ZBTB14 ZBTB18 ZBTB21 ZBTB25 ZBTB39 ZBTB44 ZBTB45 ZBTB7B ZC3H12B ZC3H12D ZCCHC24 ZCCHC7 ZDHHC1 ZDHHC11B ZDHHC3 ZFAND1 ZFP36 ZFP36L1 ZFX ZFYVE16 ZFYVE27 ZFYVE9 ZGPAT ZHX3 ZKSCAN5 ZKSCAN7 ZMIZ1 ZMYND15 ZNF135 ZNF143 ZNF154 ZNF19 ZNF195 ZNF197 ZNF219 ZNF23 ZNF24 ZNF248 ZNF253 ZNF257 ZNF281 ZNF30 ZNF322 ZNF326 ZNF331 ZNF335 ZNF33B ZNF341 ZNF358 ZNF362 ZNF391 ZNF394 ZNF395 ZNF397 ZNF429 ZNF43 ZNF431 ZNF444 ZNF473 ZNF486 ZNF493 ZNF502 ZNF506 ZNF510 ZNF521 ZNF524 ZNF570 ZNF582 ZNF592 ZNF596 ZNF621 ZNF628 ZNF629 ZNF646 ZNF668 ZNF681 ZNF682 ZNF688 ZNF695 ZNF703 ZNF704 ZNF71 ZNF711 ZNF714 ZNF737 ZNF738 ZNF746 ZNF770 ZNF787 ZNF792 ZNF835 ZNF837 ZNF853 ZNF865 ZNF91 ZNRF1 ZNRF2 ZUP1 ZZEF1
